Paper: PMC10344782
Gene lists read by software from the paper's tables and supplementary files (Rummagene). Names were converted to human gene symbols, whatever the organism studied; row order is not kept.

Column: 41556_2023_1167_MOESM3_ESM.xlsx-Table_S3-Table_S3_Factors_associated_with_active_forks_shown_for_their_enrichment_in_presence_or_absence_of_G9a_activity
Caption: of H3K9me3 peptides under persistent replication stress compared with proliferating or quiescent cells (Fig. **1**)  Supplementary Table 1. Relative PTM abundance for proliferating, quiescent and HU-treated cells. Supplementary Table 2. Relative PTM abundance for control and recovery clones. Supplementary Table 3. Factors known to associate with active forks shown for their enrichment in presence or absence of G9a activity. Supplementary Table 4. Factors known to associate with stalled forks shown for their enrichment in presence or absence of G9a activity
Genes (36): UHRF1 POLA2 WIZ MCM5 MCM6 MCM2 POLD1 RFC1 PRIM1 PCNA POLA1 MCM7 GINS4 ORC3 CHAF1A GINS1 FEN1 BAZ1B RFC4 RFC3 POLE2 MCM4 PRIM2 MCM3 HAT1 DNMT1 CHAF1B RFC5 CDK1 POLE POLD2 RFC2 ORC1 LIG3 SMARCAD1 TOP1

Column: 41556_2023_1167_MOESM3_ESM.xlsx-Table_S4-Table_S4_Factors_associated_with_stalled_forks_shown_for_their_enrichment_in_presence_or_absence_of_G9a_activity
Genes (48): KDM5C H2AZ2 MCM2 HAT1 NSMCE2 RECQL5 MCM6 HP1BP3 PARP1 PRIMPOL WRN METTL1 HPF1 MCM3 HELB HLTF MCM5 TOPBP1 FANCG BARD1 FIGNL1 SAE1 DAXX ATRIP SMARCAL1 CHD4 BLM RECQL PARG UIMC1 H2BC21 KDM3A ATRX ATAD5 TONSL MCM4 BRCA1 MTREX CHD1 NSD1 BOD1L1 DCAF1 TOP1 ASF1A FANCD2 LIG3 ARID1B DDB2
